Gene lists read by software from the paper's tables and supplementary files (Rummagene). Names were converted to human gene symbols, whatever the organism studied; row order is not kept.

Genes (11): RPS18 RPS24 RPS17 RPS21 RPS16 RPS23 RPS19 RPS25 RPS13 RPS15 RPS26
Column: media-1.pdf-0-S11

Paper: PMC11326339
